Paper: PMC7904216
Gene lists read by software from the paper's tables and supplementary files (Rummagene). Names were converted to human gene symbols, whatever the organism studied; row order is not kept.

Column: pone.0247434.s010.docx-0-S3_Table_Primer_sequences
Caption: 2–3 days. Characterisation was performed by immunocytochemistry and qRT-PCR (for antibodies and primers see S1–**S3**)  Primer sequences.(DOCX)  Click here for additional data file
Genes (20): ARR3 ATXN7 BEX1 DNAJA1 GNAT1 GRIA2 HSPA1A HSPH1 MITF NANOG NRL OLIG1 OTX2 PAX6 PLCB3 RCVRN RHO RPE65 SOX2 UCHL1

Column: pone.0247434.s008.docx-0-S1_Table_Primary_antibodies
Caption: as silencing of the reprogramming SeVdp vector, were confirmed by immunocytochemistry (antibodies listed in **S1**)  Primary antibodies.(DOCX)  Click here for additional data file
Genes (10): AFP ARSA ATXN7 CRX FOXA2 GFAP NES POU5F1 RCVRN SMN1
